Source: Rummagene, which extracts columns of genes from supplementary tables. Genes are given as human symbols even where the study used another organism, and not in the table's order.

Genes (35): INSR, ATF6, ANGPTL2, ROS1, BGN, VEGFA, BSG, CD47, C8A, SLC2A1, TIMP1, ADAMTS4, MMP3, JCAD, SOX9, RBP4, IL6, PRRT2, FN1, COL1A1, DMPK, CHI3L1, HSPA5, ADAMTS5, IL10, COL6A2, MGAM, DECR1, CTSD, SPARC, ASPN, MAP1LC3A, THBS3, MMP13, TNC
Column: S1462399424000073sup001.docx-10-ACR

Paper: PMC11062141
